Paper: PMC11743660
Source: Rummagene, which extracts columns of genes from supplementary tables. Genes are given as human symbols even where the study used another organism, and not in the table's order.

Column: Table2.docx-0-Gene
Genes (25): ACAA2, ACOT2, ACOT4, ACSL1, COL8A1, COL8A2, CPT1A, CTPS1, CX3CL1, FN1, GAPDH, GCLM, GFPT2, GSR, HADHA, ITGB1, LGALS1, NOG, PHLDA3, PLA2G4C, PNLIPRP1, RPS6KA2, SLC25A20, SLIT2, TNC
